Gene lists read by software from the paper's tables and supplementary files (Rummagene). Names were converted to human gene symbols, whatever the organism studied; row order is not kept.

Genes (67): SLC26A7 IL10RB SLC24A4 IL34 NLRP1 SLC2A9 NHERF1 TLR6 SLC17A9 SLC8A2 SLC18A1 NLRP3 SLC37A2 IL1R1 IL10 SLC2A1 SLC7A7 CCR1 TLR7 CCR6 TLR9 SLC9A9 CCND2 SLC15A3 IL16 IL6 SLC41A2 CCNA2 IL21R SLC35F3 SLC29A3 IL7R IL27RA TLR8 SLC20A1 SLC46A2 TNFAIP8 TNFAIP6 TLR1 TNFSF9 CCNB1 TNFRSF8 SLC11A1 CCL8 TNFSF18 SLC36A1 SLC67A1 CCNB2 IL33R CCNB3 SLC6A12 TIPE2 SLC8A1 TLR2 TLR4 TNFRSF1A CCR2 IL10RA SLC4A5 SLC39A14 CCR5 TNFSF15 IL18 CCL2 TNFSF13B SLC16A7 SLC6A13
Column: JCSM-17-e70337-s010.xlsx-VENN_mRNAs-Unnamed_11

Genes (266): GRIA4 ARHGEF15 ASB11 EMP2 GPX3 KLHL33 CNTNAP5 WFIKKN2 ACSL6 JPH1 SYT9 PTER ADGRF5 EGFLAM FAM43A TUBA8 RETSAT ASB14 TRIP10 SLC7A5 ACSL1 LPIN1 AFDN SYNPO KANK3 FHL3 LVRN SHE CSRNP3 DCLK3 FRAT2 DRD2 SLC27A5 LRRC2 EN2 GANC ADIPOR2 ADCY5 CARD10 AGTR1 TSPAN13 FMO2 METTL24 STAC SLITRK5 NOTCH4 GREB1L EMILIN3 TMEM140 ZBTB16 TLN2 PHKB TIE1 CELSR2 COLGALT2 MOB2 SRCIN1 KBTBD13 FAIM2 PLEKHF1 PYGM ACACB RNF157 ASS1 RHOBTB1 TRPV3 KLHL38 HOMER3 PDE4C GPAM OCLN TIMP3 MYL3 ACSM5 HHIP PRIMA1 F8 PFKFB1 PPP1R3G ST8SIA5 PAIP2B RPL3L RNF144B MGLL PPP2R2C CACNA2D4 DCUN1D2 PGM2L1 GRID2IP UCP3 TBC1D4 GPR157 TCF15 TEKT1 BCL6B SYNGR1 PLCB4 CCDC81 EPHA5 PPM1L AGT RAPGEF4 SH3RF2 MYCT1 SPOCK2 SHMT1 CEACAM16 SOX7 MARVELD2 MLXIP AXIN2 ZBTB44 HOXB6 SLC16A10 FAM180A ASB15 NMNAT3 MANEAL HSD11B1 NOS3 VSX1 BAIAP2L2 ASB16 ATP1B2 ATP7B FBXO40 ESAM TRNP1 SPSB3 RIMKLB GATA2 MLYCD SYT12 USP2 NTM ROS1 YBX2 ACE ATRNL1 GABRG1 KLF11 CES3 PVALB S1PR1 PPP1R3D MYLK2 SLC3A2 ADAM22 ASB9 FDFT1 RAPGEF3 DAPK2 EPAS1 DKK2 EFNB2 CLDN5 RBPMS2 HDAC11 VIT KY BOLL SLC41A3 PLLP LPAR4 TMEM184A ANKRD34A SCN1B SFXN5 CDKL1 TMEM201 PLPP7 ATL2 SATB1 ADRA2C CA14 FAM222A UBE2QL1 PHKA1 MMD DNAH11 GPIHBP1 ALS2CL RASIP1 HPGD IRS1 GPC3 MAP4K2 IRS2 RIPOR2 SUSD2 SOX13 SLC16A3 AK1 TMEM266 ANKRD13B HSPA12B MYOC CDC42EP1 NOS1 WNT5A PLEKHD1 AMIGO1 SLC60A2 EPB41L4A MLXIPL TMEM82 NOX5 RORA CMYA5 FZD9 BTC LINGO1 TBX3 BARX2 GGT5 KLF15 PTGDR SLC25A34 LNX1 ASB4 SEMA5A CYYR1 NRG4 PPP1R14C CAT UBALD2 CFAP206 CNTFR ADCY2 LDHD PHACTR2 RGS5 PPP1R16B PTH1R FAM124B SMTNL2 LPL TIMP4 SLC25A20 SLC6A4 MATN4 FAM163A TMEM204 CLEC3B CCM2L LIMK1 SGIP1 CA10 ING2 MAOB PPP1R3A NPR1 ASB2 GULP1 SSC4D CA4 FLT1 ASIC1 RIPOR3 RBM38 DLK1 CHP2 SLC29A2 AASS HOXA13 FOXO6
Column: JCSM-17-e70337-s010.xlsx-miRNA-mRNA_Pairs-DMDvsWT_miUp_mDown; JCSM-17-e70337-s010.xlsx-miRNA-mRNA_Pairs-Unnamed_5

Genes (754): PHLDB3 TGFBR2 LRFN2 GNA15 TAGAP FJX1 SLC8A1 PGBD5 GIMAP4 DOK1 CSF1 OAS2 GFI1 CDKN1A SLC24A4 KERA FIBIN CDH11 CBARP MDFI NABP1 CD200R1 NPM3 MX1 UGDH KCNAB2 GALNT15 PTK2B JAML LZTS1 RASSF4 SLC16A7 EFHD2 MYL9 MAPK8IP1 ST14 LGALS8 SLC8A2 LRRC25 PDPN LGMN SCIMP GMIP TGM5 SPON1 LOXL1 RACGAP1 GXYLT2 BANK1 RASGRP4 AMPD3 PTN SLCO4A1 CST3 TNFSF13B ROR2 LGALS3BP CD44 TLR6 S1PR2 KIF11 CYTIP NDNF CCNB2 SDC2 NCAM1 IL1R1 FBLN7 NUMBL ABCC3 KCNIP2 PLAU RARRES1 INSIG1 NAAA RHOB FERMT3 ACOXL TM7SF2 ALX4 GRIA1 TRIM14 FRMD6 PIK3AP1 ASPN CD86 POLE TTK HAAO CEP55 COMP ANKRD1 BAALC CHRNA1 SNX32 SPP1 CPNE5 DAPP1 STRIP2 PRKCB CSRP2 RGS8 CSF3R CFL1 KCTD12 CLMP GBX1 MSC KIAA0319 CUBN SLC20A1 SCRN1 SPECC1 P4HA3 UCK2 TGM2 NAV3 ABHD6 ADAM8 FGF2 ZC3H12A CKAP4 NYAP2 LCP1 CD80 ETV7 LAPTM5 GNG4 CSRNP1 CTSH MYD88 LUM CLEC11A PRR5 ADAM12 SERPINE2 SLA TIPE2 CDKN2B GPR35 TUBB2B LBP DNAJA4 SDF2L1 ALOX5 GALNT3 FAM20A ANXA5 MEST ZYX CAPN6 VAT1 FGD2 STK17B SLC37A2 PTPRO PRRX2 EPHB3 TDRD1 FANK1 NMRK2 GPR85 SHC3 RAI14 MASP2 PKMYT1 UCP2 CEBPD S100A4 MAP1LC3C EZR RCVRN TRIB3 MSX2 CYTH4 HACD4 PPP4R4 FNDC5 SLC11A1 TNFSF8 THEMIS2 TNNT2 TSPAN9 TMEM26 IRAK2 CMKLR1 HAND2 LPIN2 PARP8 PLXNC1 RAB11FIP5 EGR2 IKZF1 TRPM2 TNFAIP8 NLRP3 GLRX ORAI2 EPSTI1 MPZL2 RAB31 FAM111B TPBG BCAT1 MAMDC2 GOLT1B OSBPL6 TMTC1 CEBPA IL27RA CYFIP2 ZFP36L2 PDGFRA NCF2 SLC41A2 MACF1 DRC1 ODC1 PNP MYO1F ARID5A DPYSL5 SERPINE1 CPEB2 SERPINB1 TRIM9 KCNE5 SH3KBP1 NCKIPSD OLFM1 IGF2BP3 PLK2 GALNTL5 GPR183 LIMA1 LCP2 BAX NPNT ALDH18A1 FSTL1 LOXL2 ABCG1 BMPER MYL4 ABR PTBP3 CFP PLK1 SPC24 ROBO1 GPR31 NRG1 C1QC MCTP1 TSKU SLC9A9 PPP2R2B MEGF9 PRDX1 SHC4 PYCR2 CD5 RBM47 STX11 CD163 RNF24 ITGAM PTAFR RAB6B MUSK MATK FGD3 TP53I3 ANGPTL2 ENC1 GJA1 HNMT ADAM33 FAM111A RUNX1 MBOAT2 PLEKHG4 IFNAR2 ANKRD35 ESM1 KCNJ6 RYR3 BAG2 RGS17 CEP41 TTC21A AVPI1 CD14 CORO2A CASQ2 MREG KIF15 CSDC2 BGN MX2 MAP3K8 SLC6A12 NMBR FGF11 CYBB ARHGAP22 IRF8 NCF1 SLC7A7 TENM3 RGS18 KIF18B MS4A2 PRKCD THBS1 TSPYL5 RELT FCGR1A RPS6KA1 SLC18A1 CCR1 RHBDF2 OSMR ASPHD2 CRHR1 ADAMTS7 FOXP3 TUBB6 VSIG4 LGALS3 CHTF18 RGS16 CRP UNC93B1 CTPS1 MYB LHFPL2 PFN1 IL10 TPD52 MMP25 RASGRP1 UGCG SCN5A DRAM2 DPYSL3 COTL1 TMEM163 LIPA MAP3K7CL SPTA1 ITGBL1 TJP3 UCHL1 MIDN GRIP1 RAB34 EIF4A1 TNC GALP CDKL2 CHDH SASH3 SV2C SBNO2 PLAT UHRF1 SLC2A1 HAPLN4 KIF14 COL19A1 CDH1 TMEM40 HSH2D ARRB1 PADI2 PLEK NEK2 HK1 TVP23A SLAMF6 HSPH1 CDK14 SLC24A2 GAPT CTSL RORC JUNB GYG2 GPR75 S100A10 ANKDD1A SNAI2 SLC39A14 NGEF SFRP4 PKNOX1 ACP5 CSF1R COL17A1 SLITRK2 GM2A ZFP36 ARHGAP15 SCN10A CDCA8 CD1D MPEG1 TMEM178B ITGB2 DACT1 SPI1 SHTN1 PAX1 TMED3 SPRED3 HAVCR2 SCML4 SYNJ2 ARMCX2 TUBB4A FBXO10 MCM4 FKBP10 SACK1G PTPRJ GABRA2 CD83 FMNL1 NES GPC4 SRXN1 PLEKHO1 PPFIA4 PIK3R5 TNFSF9 SACK1A TMEM176B NCF4 CCKAR EPB41L3 CSPG5 IL18 CEMIP IL16 PTGFR RASSF2 FN1 KDELR3 RGS1 PGAM1 NT5E NCKAP1L SFRP2 ZC3H12D ETV6 DOCK2 TUFT1 SSX2IP TICRR SLITRK1 SLC36A1 KIF4A SCN3B P2RY12 ADAM28 MAP3K9 BUB1 COL4A3 SLC46A2 EMB RHOD ARHGEF19 PTK7 RUNX3 MICALL2 GLIPR1 NRCAM FBLN1 CD2 CTTNBP2NL RUNX2 OSCAR NECTIN1 LNP1 TREM2 GPR65 GPSM3 TOP2A SLC29A3 GALNT7 MAP1B COLQ TIGIT RBP1 CD37 MYMK PIMREG IRX1 IPCEF1 RRAD S100A11 CD22 SHB BCL2L11 TGFB3 RFX2 ARHGAP9 TACR1 SULF1 VWA5A IRF5 TLR7 JAKMIP2 WNT2 RASD1 THOC6 MAN2A1 P2RX4 IL10RA ARL11 SH3BP2 CADM1 TRIM29 IGFBP4 CD101 NFKBIE KCNK1 CPA5 ARHGAP45 PAQR7 ANGPTL6 EGR3 DOC2B AFMID EXO1 GPC6 PCBD1 CHRNE DAPK3 COL8A1 FAM43B DPP3 HTR7 DCLK1 CASP3 RP2 FRMPD3 LY86 POU2F2 CD274 CSRP3 HAP1 NECAB3 LY9 P2RY11 DCX WWTR1 TSPO ARPC1B E2F2 SLC1A2 KIFC1 TNFRSF1A VDR CTSB SORCS2 MRAP2 TNN LOXL4 PHACTR1 IL10RB RCN3 PRRG4 TLR8 WT1 DAP STK39 KCNK12 ABHD12 PANX1 RGS2 ADA2 VGLL3 PDCD1LG2 SRI UBASH3B LRP8 SCARA3 DNAH17 ADGRG6 BATF3 MCM3 ARHGAP11A ITGA11 RBP5 CILP ABCA1 CERS6 BLNK RGS10 DAB2 RAP1GAP2 KYNU MID1 IL33R RMI2 EMP1 VASH2 GLIS3 KLF5 TSPAN33 CLCN5 INTU KCTD4 DLG2 CRABP2 ST18 SLC2A9 VCAN CDKN1C SLCO2B1 IL21R MAP1A PLEKHA4 EVI2A PHF19 PHLDA1 TMEM59L CSF2RB NFAM1 PTPN6 CYBA MYBL2 LAT2 TLR2 CHRND MAN1A1 ERC2 MEIS3 PEG10 MGAM BEND6 AIPL1 CXCL14 RAB13 MEDAG ARHGAP4 PCYT1B RRBP1 SPINT2 PHLDA2 CCR5 BCL11A SLC35F3 CKAP2L IL6 NCS1 SYK DUSP5 C1QTNF3 ICAM1 RAD51 CSTB BMP1 CD300LB ATF3 JAK3 COL12A1 ANXA13 GALNT12 FOSL2 SPSB1 ADORA2B KCNN1 GRIK3 MLKL NEK6 AP1S3 LPXN DENND2D SP5 CALML4 SERPINH1 DOCK8 C5AR1 SCN2B COLGALT1 TLR9 SLC17A9 MERTK ERBB3 ADAMTS4 F13A1 NPC2 TDRKH BCAS4 FAM13A CX3CR1 TNFSF18 TRAF1 AIF1 SMOC2 TLR4 KCNG1 NGFR IQGAP3 CD48 CCND2 DHX58 TMEM254 SLITRK4 RASL10B BCAS1 MLLT3 DGKI ACHE IKBKE CYP7A1 KCNK6 MLLT11 KLF6 ARRB2 AMPD2 SACK1D SPX SOWAHD HES6 MGP MCM2 FAM78B PSTPIP1 MGAM2 LINGO4 FAM171B CASP1 PARVG CPA4 KCNJ15 CD180 IFFO2 PRSS8 CILP2 P2RY13 PFKFB2 CD53 SCUBE1 KNTC1 HCK CSMD1 TUBA1B GUSB HS3ST6 SOCS3
Column: JCSM-17-e70337-s010.xlsx-miRNA-mRNA_Pairs-DMDvsWT_miDown_mUp; JCSM-17-e70337-s010.xlsx-miRNA-mRNA_Pairs-Unnamed_12

Genes (86): CCND2 RASSF4 ST8SIA4 MAMSTR CNNM4 MMP15 MTHFR SLC7A2 IGF2R COXFA4L2 CYSLTR2 LSMEM2 NWD1 PEG10 FAM222A KBTBD13 TNFRSF11B TNFRSF19 DACH1 MYOD1 IL33 SLC5A3 SYTL2 SLC1A4 IL2RA GRAMD4 SOX4 TMEM82 SLPI FGF18 KDR NEU3 NES MPEG1 HIC1 FGFR4 CLCN5 FSCN1 TRAP1 RGS14 WNT9A CYSLTR1 SOX8 B3GNT8 PCDH12 PXYLP1 VASH1 APLN TUB EPHB3 PTPN6 DBP CD4 RTN4RL1 ATP2B4 MYH7B SERPINE2 PPP1R3D RIPOR2 ATP1B4 STX1A PPP2R2C GIMAP4 LBH GRIP2 PPP1R16B BCL9L SLC4A3 MYOG RBP7 RASSF2 LRRN3 KIF21B HOXD3 DNASE1 CA4 RCOR2 PRCP FUT1 ADAMTS16 DRC3 NECTIN1 S1PR3 PLEKHH3 VGLL2 PIK3C2B
Column: JCSM-17-e70337-s010.xlsx-miRNA-mRNA_Pairs-BMDvsWT_miUp_mDown; JCSM-17-e70337-s010.xlsx-miRNA-mRNA_Pairs-Unnamed_19

Genes (499): NRG1 ARL6 TBX22 DRC11L BMP10 CAMK1G IL12RB2 TMEM132D KCNK10 FLT3 TF SLAMF1 C6 PIWIL1 SPATS1 TMEM45A FRMPD2 COL25A1 FCRL4 GABRR1 SPEF2 CNBD2 XKR4 ANXA13 FAM177B BRINP2 CACNB2 CRB1 CLDN14 MGAM2 TRIM10 ELL2 GABRR3 MOCOS GATA4 RUNX1 ZFAND5 CLRN1 MYO3B COLEC10 GPLD1 CTNND2 PCDH10 SIK1 GABRG2 DPP10 MAP7 CHST4 NEK10 ADGRB3 CHAC1 AGTR1 ADAMTS4 HCRTR2 NAMPT HNF4G SYTL3 HES1 KLF15 WDR17 TNN CD101 SLC5A8 SYT16 CPB1 ATP13A5 CNTN5 CEBPB DOCK3 SLC26A8 SLC12A5 KIF5C HTR1A AGXT2 DNAH17 MAFF SYT13 TPH2 OLFM4 GABRA4 ZMAT4 KCNJ6 SMC1B PADI3 FAM167B CPM KSR2 USP53 FKBP5 FOXO3 CDKN2B SLC1A6 PCSK1 GRIN2B GLUL NR2E1 CCDC38 CCKAR FBXO16 HSF5 MYB SLC26A4 ONECUT1 CNTN6 KIF2B LUZP2 ABCC12 POF1B MGAM HEPHL1 PDZRN4 COL24A1 SYNDIG1L WNT16 GRIP1 SMAD3 RBM11 ZCWPW1 TMC3 A1CF CYP7A1 RFX6 GRM1 RGS17 CCDC60 FSIP1 MYBPC3 PLCXD3 GABARAPL1 CYP1A1 GABRB1 FSTL4 TGM5 MCF2 RORB KCNH8 DCC DSG1 HSPBAP1 EML6 GRIK1 FGF10 MAP3K19 IQCF3 ABCA12 USP35 KIAA2012 IYD HKDC1 EMB TIGIT KIAA0319 SYT10 LRRIQ1 LHFPL4 WNT8A BMP2 FMN1 MEP1B GLP2R DPYSL5 SPAG6 LIN28B DDIT4 SLC13A3 KCNIP4 SLC30A2 NELL2 HMOX2 TRIB3 FBXO32 NYAP2 PROSER2 KLF9 SGCZ HPGD TRIM36 SIDT1 KCNJ15 CTNNA2 WNT3 ARRDC3 CUBN ERMN SH3GL2 SLC6A5 KCNH7 RAG2 CHRNA9 TTLL9 DGKG SCN10A PCDH20 GJD2 DNAH14 DLG2 MYBL1 CFAP263 FSIP2 SV2B TRIM24 CCDC68 BTN1A1 FAM13A SLC14A2 UBAP1L GRIK3 SLC24A1 OPRD1 MRO GPCPD1 SHISA9 UNC5D ABCB11 POU3F2 FOXO1 SLCO4A1 PAX3 IBSP UNC79 CNGA1 CRISP3 GAPT WNT9B BTNL2 GMNC HBP1 CLSPN ADRB2 AFF2 SLC2A2 SHMT1 TENM2 GPR26 NIPAL4 TMCO5A MROH5 SCG2 NLRP9 SLC1A2 CEMIP DCSTAMP CARMIL1 GDF6 PRKG2 TBATA CPA6 SPHKAP SOX30 DSC2 ADD2 GABRA1 PDK4 SERTAD1 SEMA5B PDE11A ABCC11 ELAVL4 LINGO4 GLDC NHLH2 MMP8 PFKFB3 SPOCK3 CFAP206 ABCG5 NCAM2 CDC20B LRRC49 ANXA10 ETS2 CLEC17A LECT2 TMEM232 DNAH9 ITPKC GC TDRD5 CREG2 MTTP NPY5R SLC7A8 NXPH1 POU2F3 CRP PPP1R1C GALNTL5 SLC1A1 LINGO2 HGD RHBDL2 TRIM42 ANPEP BLK TMEM201 RGS1 MAGEE2 DSG4 GRB10 SLC27A2 PIWIL2 RSPH4A DSC1 OTX1 PLG KCNMB2 FANK1 SV2C TRIM58 RALYL AMPD3 FBXO4 SLC28A3 JAKMIP2 SLC17A4 SPTLC3 STRA8 GRM3 CEBPE TRIM63 NEGR1 CORIN MCTP2 SMPDL3A TTC6 CGA IP6K3 SOSTDC1 STC2 GALNT13 DNAH5 SSTR1 NPY2R CFTR KCNG3 NUGGC STAG3 FOXP2 PKP2 LHFPL5 NMBR SLC5A7 NLGN1 SORCS3 CSMD1 MAPK10 ANO3 ATP10B SYT14 IQUB LIN7A TMEM52B KLK6 BPIFC CRY2 SPTSSB SLCO1C1 F11 MYT1L RIMS1 NKAIN2 TACR3 B3GNT2 NWD2 LRRC74A DYNC1I1 ABHD12B TRPM3 SLC5A12 SVOP PROP1 SPATA22 COL22A1 TRIM54 SLC16A9 SLC4A8 HAP1 DSC3 EPYC IGF2BP1 RAG1 GARNL3 GALNT15 LOXHD1 CD1E SHC3 PMFBP1 UGT8 GLRA3 LRRTM3 GRM5 ZNF804B CACNB4 CENPL KCNJ13 DKK1 PPFIA2 PRR16 SUN5 TMC5 MS4A2 AICDA ANKS4B GABRA5 UNC5C PLA2G12B ONECUT2 PLD5 MLXIPL FAM135B LEKR1 DGKI GLRA1 GRHL2 CHI3L2 TOMM20L ADGRG7 RXFP2 GABRA2 FER1L6 ST18 TNFRSF9 ARHGAP15 SHC4 SPTBN5 CD163 TRPC5 GPR149 WFDC1 TDRKH BNC1 CCDC83 DYDC1 CCDC6 SLC26A3 STOX1 TNR OTOG SERPINI1 SLC24A2 TMEM150A ABCC2 CFAP221 FOSL2 TRIML1 APCS ERC2 CEBPD COL17A1 DYDC2 DPPA2 TEKT1 SCN1A TNFSF8 SLITRK1 ARMC2 HS6ST3 KCNA4 TRHDE TCHHL1 CLEC4F XDH CLGN CACNA1E HTR1F SLC17A6 DLGAP1 ZSWIM5 ARRDC2 CCER1 LY75 TRIM67 SNTG1 IL23R GADD45G HPSE2 KLF10 DYRK4 HYAL4 ST8SIA3 SPTA1 EFHB RSPH6A MAB21L3 HAVCR2 ERICH6 S100Z OTOL1 ENO4 RAD51AP2 ADGRV1 OPALIN PPP2R2B TIPARP PEX5L OTP DNAH2 KLKB1 CLVS2
Column: JCSM-17-e70337-s010.xlsx-miRNA-mRNA_Pairs-BMDvsWT_miDown_mUp; JCSM-17-e70337-s010.xlsx-miRNA-mRNA_Pairs-Unnamed_26

Genes (870): C4A SCN2B PTCH2 ORAI3 IRF1 MMP25 WWTR1 PTMA JAK3 CTSH ERBB3 BST2 WDR5B FGF6 AVPI1 TMEM43 MSC GPC4 PLXNB2 IL21R RABIF SOX8 TLR6 NT5E SPON1 IRF5 P4HA3 CLIP3 TMEM231 ST14 BOK SLC16A14 CCL5 BAALC FBLN1 FRMPD3 CCL8 KIF18B PTPN18 EFNA2 PLAUR AHCYL2 GPR65 CD163 EGR3 PIMREG MYOD1 ATP2B3 ALDH1A3 PIK3R2 SLC43A3 FAM20A SIRAL1 HK2 COLGALT1 ACTB HACD4 CALML4 PLOD2 ESM1 MATK CD1D IL10RA ARID5A IFNAR1 GMIP IGSF1 CDKN1A CTSO DRAM1 CNRIP1 MYO1F SERPINE2 CST3 TLR7 CD300C GBX1 CBX8 SPG21 SERTAD4 TNFSF13B DNASE1L3 NFATC4 COLQ EIF4A1 CAPN10 TEAD3 FMNL1 SAT1 PFN1 MCM4 KCTD4 KCNK12 CD2 HIC1 CD22 RASSF2 TRPM2 PDPN SELENOM DEFB123 TGFB3 VAMP8 KIF14 IGSF3 TTYH2 MAP3K7CL EMP3 DAP UCHL1 AMPD2 THBS3 BUB1 SLC8A1 MTSS1 DHX58 IRX1 RGS1 TNFRSF11B SOCS3 PALD1 PTPRJ LY86 ARHGAP45 ELL3 E2F1 RAB8B CD248 NAGK SCUBE1 EPB41L3 SCN3B ROR2 MLLT11 KYNU SPC24 IFI6 PIEZO1 MYO10 PSTPIP1 HMMR COL8A1 CMKLR1 PGAM1 FNDC1 SGSH TPBG KCNAB2 CPEB2 VASH1 CHST2 SLC24A4 B4GALT1 POU2F2 CYFIP2 STK17B C2 CDCA8 MYC RAC2 LIMA1 GSTA4 NAAA FGD1 CD83 ARRB1 RGS16 RAP1GAP2 RHOC NCS1 ZBP1 SCX DCLK1 ACP5 ABCG1 FCER1G KCNE5 ALDH4A1 PSME1 RAB31 GPX1 C1QTNF2 FBXO10 CSRP2 LOXL1 SLC12A7 DYNLL1 NGFR TUBB6 CSRP3 TSPO PLEKHA4 BTG2 NAB2 IFI44 LCP2 PEPD ADAP2 S1PR2 PRSS23 PLXNC1 SSX2IP ABHD17C CTSB LSP1 INPP4A ATP6V1A CHRNG MAN1A1 RDH10 NAV3 KIF20A TLR8 UHRF1 PTPRO CHST1 TUBA1B CMTM7 PRCP SH3BP2 STX11 FAP SULF1 UGCG NUP93 KANK1 GRINA PTAFR CILP2 AIF1 SHISA5 C1S PTGDR2 KLF6 SFRP4 ADA2 BICC1 PIK3CG CADM1 ASAH1 TLR2 PCBD1 CCR5 TOP2A CCER2 GLIS2 MAP4K1 MERTK GAL VASH2 NOL4L MRC1 HK1 UBTD1 DAB2 OLFML2A LGMN STK10 GIMAP8 LRRC25 CD4 C5AR1 NAV2 ANKRD44 SH3BGRL3 SPI1 SLC38A1 CHRND ORAI2 OAS2 LRP8 CD74 MYL9 F13A1 ADAMTS7 TLR9 CPA4 SLC9A9 SLCO3A1 IL10RB NTF4 UBE2L6 TNFRSF12A PDCD1LG2 TNNT2 PPT1 AFAP1L2 GLIPR1 RCOR2 CXCL14 ELF4 BLVRB MXRA8 ENO1 GALNT5 TLR4 FJX1 PPP1R18 FGD3 FRMD6 SNX32 SLBP ODC1 HNMT NPNT IGF2BP3 SCIMP PTPRCAP MAP1B ST8SIA4 MYO9B PSCA SMKR1 RHOD ACAP3 ARHGAP42 ZC3H12A HYOU1 TAGAP NFAM1 MBNL3 DUSP5 LPXN TMC7 KIF11 CAP1 CAPZA1 ADAM28 BCAS4 SOCS1 NEK6 METRNL VAV1 CASP3 NEU3 ABR NCKAP1L PTK7 SPRED1 IGSF9B CEBPA SLC46A1 P2RX4 LIPA INPP5D C1QA ARRB2 MTAP CPA5 PERP CYBB EGR2 UBASH3B ITGAM RAP2B RASGRP1 MAP1LC3C CCND2 THBS1 CRYBG1 SOX4 CD37 CD48 HSD11B2 CSK POLE MACF1 TGM5 TPD52 ABCC3 MRAP2 SACK1G PRRT2 SLAMF8 LHFPL2 PSMB10 DPYSL3 IQGAP1 TMEM254 ANXA2 ATF3 CERCAM FAM171B PTPN6 SLC26A7 SLC2A13 ABHD12 BUB1B PTBP3 RIN3 TENM3 BTK CYBA NAALADL1 OSMR BATF SFRP2 MYOM3 RAB34 CCR1 SLC17A9 CARHSP1 CSF1 ZNF385A SDC1 TFEC ARMCX2 MYD88 RELT CBARP ST8SIA2 RMI2 SYK CDK4 VDR NT5C VAT1 NCKIPSD SLC11A1 RYR3 ARL11 ADAM33 NES TREM2 DYRK3 DCX IFIH1 PTGER4 MICAL1 PHF13 LBH MEIS3 PRRG4 RNF24 ADAMTS16 FSTL1 SPRED3 TGFB1 ZNF503 ATG16L2 FNDC5 KIF21B CAPN6 S1PR3 SASH3 C1QC ACTN1 KLF5 BAG2 EIF2AK2 EPSTI1 DNAJB1 MAP1A ANKRD1 CX3CR1 SRPX PGBD5 PLP2 KCNA3 TGFB1I1 DMPK CKAP4 LY9 IFIT3 IL16 MX2 BGN COL19A1 MATN2 LUM RGS18 SLITRK4 SYNJ2 DGKD TMEM132A SLAMF6 DPP3 CDC25B PRRG3 HGF MYMK GALP ADAM12 LGALS3BP ESYT1 PITPNM3 CYSLTR1 TET3 S100A11 CEP55 KIF4A SSBP4 BMPER FANCC HAPLN4 LCP1 RCAN1 NFKBIE IL18 TLE3 GPAT3 GPR35 PRRX2 RAB40B ADGRE5 SH2B2 LGALS3 SLC37A2 ISYNA1 SDC2 TSPYL5 SHTN1 GPR31 MBOAT7 FCHSD2 ITGAL MTURN MAMDC2 CD44 RGS10 PANX1 SH2B3 STK17A AZIN1 PRC1 BLNK ROBO1 DBF4B PRSS8 ORMDL2 MFSD12 BCAT1 RASA3 COTL1 VCAN MAFB PHF19 PRICKLE1 PDGFRA RSAD2 PIK3R5 PRKCD CRABP2 TUBB2B CIITA HSD17B7 PEG10 FAM78B CFP LOXL2 RPS6KA1 GLRX IGFBP4 MARCKS SPINT2 PKNOX1 CYTH4 CNDP2 FLRT2 TM7SF2 SHB PIK3CD NECTIN1 MX1 RASGRP4 RGS4 PFKL GALNT7 CLCN5 MIDN FSCN1 DOCK8 PLOD3 FOXP3 FGF11 UNC93B1 GM2A ASAP3 IGF2R JDP2 BATF3 DHRS11 ARHGEF2 SLC7A7 SRXN1 LASP1 ASPHD2 TRIM55 NDRG1 HS3ST6 PRR5 TAX1BP3 MLKL MAP6D1 STAT6 PLEK TPPP3 SMOC2 ITGB2 MLLT3 RAB11FIP5 BCAS1 FGFR4 FCGR1A RELB TMEM26 CASP1 GPR183 IFNAR2 ADORA2B BAX ENPP1 PEA15 PMM1 ARHGEF19 TNFSF18 NCAM1 TTYH3 NLRP3 MTHFR EPHB2 DOCK2 PRKCB STARD8 SLC8B1 DEF6 MILR1 SCARA3 MCM3 NCF4 EPHB3 MUSK PLEKHO1 WAS KANK2 RARRES1 CNN2 TMEM176B KIFC1 DNAJA4 TRIM47 NFIL3 CYFIP1 RET ACOT7 TVP23A SCD TIPE2 DENND1C PRELID1 PRICKLE2 RP2 CERS6 CSTB SLITRK2 RASSF4 PRDM1 ABCA1 B9D2 MICALL2 IL2RA ANXA4 CDK14 ITGA3 PMAIP1 GIPC1 S100A10 MEST CD53 DZIP1L TRIM14 LAPTM5 SBNO2 SYNC DLG4 TP53I13 PARP8 PFKFB2 PIK3AP1 RHBDF2 MDK FGR C1QTNF3 CSPG5 ZNF710 CPA1 RGS2 TMED3 TTK NPC2 GMFB THEMIS2 SPECC1 PADI2 PLEKHO2 KCNIP2 ZYX POLD4 LMNA GPSM3 KCNC3 IGSF6 SMAD9 FKBP10 FGD2 FERMT3 POC1A DOK1 MYOF ATP2B4 LDLRAD3 MMP23B DPYSL5 SOAT1 RND3 NHSL2 BCL3 MYBL2 SLC12A4 PHF11 TRIM21 MCM2 MID1 SPX CDCA5 PAPSS1 MOB3C PAQR7 SOX9 CD200R1 HERC5 RUNX2 SEMA4A UCP2 CDH11 ARPC1B ICAM1 RUNX1 ARHGAP9 SLC46A2 PPIB DBN1 MANBA FMN1 ASPM GXYLT2 ZC3H12D CXCL10 PTK2B GIMAP4 LBP DTX1 TUBB CASQ2 VSIG4 KCTD12 RRBP1 IKZF1 LNP1 FAM111A TGM2 ACHE PARVG ADAM19 SORCS2 FBLN7 TTC9 SLC20A1 NMRK2 CD14 MGAT4A TSPAN9 CTPS1 BANK1 RFX2 GNA15 ABHD6 E2F2 SLC1A4 IL10 TTC39C MEDAG CSF1R SERPINH1 CHRNA1 RBP5 NECAB3 RAB13 LOXL4 HTRA3 LURAP1L STN1 PYCR2 PHLDB3 RGL1 SLC8A2 CTSL CLMP MAPK8IP1 TRIB1 SPSB1 PLCB2 VWA5A RRAD EZR PTN ADCY7 LZTS1 STK26 DACT1 ARPC5 HES6 PHLDA1 CSF2RB CD86 KCNN1 FES IKBKE GAS7 SPAG4 LY6E HAAO JUNB GSTM3 PLK2 SLCO2B1 CHRD RAB8A GYG2 ANGPTL2 TCEAL9 RCVRN GNAI2 TNS3 RALGPS2 RHOBTB2 OLFM1 MPEG1 CILP RASL10B ARHGAP28 BMP1 SH3KBP1 TSKU EMILIN2 CYTIP KCNIP3 SH3GL1 KIF23 DTX4 RGS8 B4GALNT3 SERPINB1 ETV6 CDT1 PPFIA4 RBM47 FN1 TPPP MYO3B EFHD2 TSPAN15 ENC1 ADAM8 CD180 PRDX1 C1QTNF6 MYOG PLAU NKG7
Column: JCSM-17-e70337-s010.xlsx-miRNA-mRNA_Pairs-BMDvsDMD_miUp_mDown; JCSM-17-e70337-s010.xlsx-miRNA-mRNA_Pairs-Unnamed_33

Genes (568): OCLN METTL24 OPALIN FOXO6 RBPMS2 SCN1B RAPGEF3 ARIH2 ASS1 TMIGD1 FAM124A MAP4K2 LEPR CHD5 KCNK2 LVRN ST18 SLC30A2 TMEM150A CHAC1 DNAH2 ZBTB16 SV2B BPIFB6 SLC5A7 PCDH20 SYT16 DCUN1D2 APOD TRIM63 ATL2 SLC12A2 AGT DDX25 MLXIPL EPM2A RHEBL1 ASB4 AFDN ADCY2 IQUB MOB2 WDR17 GRM3 FBXO32 PFKFB1 PYGM SMPDL3A LANCL3 TBX1 DYDC2 FBXO40 TMEM52B SIK1 PREX2 KLF15 FHL3 RFX6 PRIMA1 ANKEF1 NPY5R RALYL UNC79 CACNB2 ASB11 RFX7 PGM2L1 SH2D7 UBE2QL1 ASB16 PLD5 PPIF PSME4 GPIHBP1 SERPINA1 SYN3 PDK4 MMRN2 PPP1R3A HHIP GPLD1 HEPHL1 TMEM140 RXFP2 LRRC7 DCSTAMP RNF157 EPAS1 TRPC4 GDAP1 COL28A1 SPATA16 SLC16A3 SLC16A5 DPP10 LINGO1 GATA2 RORA RGCC SCN11A SLC5A8 RUNDC3B IRS2 COL9A1 GRIA4 CSMD3 ACE ABHD4 FOXO3 FXR2 PDLIM3 SMTNL2 TMEM116 LIPE CCDC83 GDA ASB15 WHAMM PIGA SGSM1 PTH1R STAC CLEC17A STUM UBE2B CHRM2 MAPK10 ESAM NOS1 NUGGC SPINK5 SPEF2 DRD3 GULP1 KANK4 CERS3 KANK3 GLUL XKR4 GRIK1 PPFIA2 NELL2 BRINP3 MYLK2 BTC TTC6 SERTAD1 FZD4 TIMP4 UNC5D TLN2 LDHD WFIKKN2 ANKRD23 TFPI PVALB EGFLAM CNTN6 LRRC74A SYNGR1 DLGAP2 SCG3 PEBP4 EPHA5 CCDC6 SGCZ OMD CRY2 CNTFR FAAH CEP85L IL23R SLC16A12 ABCB11 COQ10A RAPGEF1 SLC22A3 PAQR3 SLC16A10 MITF SSTR1 SLC60A2 CNTN4 PHKA1 PLCB4 RAB27B COL24A1 FOXO1 TKTL1 COLGALT2 SPTSSB SLC16A9 ART5 BNC1 CFAP221 PHKB TMEM201 ZBTB44 AFF2 CNMD AGTR1 VEZF1 CYB561 NFE2L3 TRPM3 TBATA RAD51AP2 SORCS3 GLDN TOMM20L TRIM24 TMEM204 ADIPOR2 CEACAM16 RERGL ACBD7 KCNG3 NXPH1 TUBA8 PRKCA NTM SVOP UNC80 TRNP1 SMC1B NOL4 NEBL FAXDC2 CCDC68 FOXP2 ABCA12 TBX3 P2RY14 CCDC38 SPRY3 MROH5 SRCIN1 RASL11B KCNC1 ADCY5 DRC5 KLHL29 GPAM CASTOR2 VIPR1 PDE4C KCNC4 RASGRF2 LRRTM3 SPOCK2 PPP1R14C PPTC7 PMP2 MMP20 GIP MTUS2 DHTKD1 PRRT4 SYT9 ABCC12 TMEM215 KIAA0408 CEBPB CARNS1 THRB PLEKHD1 TXNIP ADGRF5 BICD1 KIAA2012 SLC1A1 RIMKLA USP53 FZD5 ATP1B2 HCN1 DIO2 SPAG16 ULK1 GRM1 ABAT SNTG1 SLC6A4 FAM180A RBM20 CMYA5 SPATA9 GALNTL6 PTPRU FLT1 GABRG2 USP2 HSPBAP1 GPCPD1 FAM177B HMGCLL1 IP6K3 PFKFB3 PIK3C2G KCNA1 LINGO2 CAMK1G TMEM266 PTPRB HTR1F ANO4 NMNAT3 SEMA5A MAB21L3 CA14 B3GALT1 SOX13 NOTCH4 ATRNL1 BBS5 SLC7A5 DDIAS PDHA1 ENAM RADIL TWNK KCTD16 FSIP2 BRINP2 GAL3ST3 MLXIP DLGAP1 KCNH8 CFTR TRABD2B HMOX2 ACER2 TMC2 TRIM54 KCNMB1 CDH17 CHP2 GLRA3 PLG DCLK3 ZKSCAN2 LOXHD1 SYNPO DRD2 ACACB OPRD1 GPR15 VPS72 ARHGAP44 VIT CACNA2D4 HOMER3 ROBO2 GPR26 TTC33 PDHX CFAP206 PIK3R1 MYH11 CLEC3B DNAJB5 LRFN3 NRG4 MEI1 ANKRD13B LPL NMBR SYT12 MAP3K19 NOS3 SH3RF2 ANPEP TEX35 CNTN5 ROS1 ZNF219 SLC3A2 KLF10 PIWIL1 RBM11 CPA6 REN STPG1 ATP10B SH2D3C MANEAL MYOC ACSM5 ZCWPW1 SAR1B CRYBA4 ESR1 SORCS1 PLS1 HPGD CA10 ALDH2 TACR3 PLAC9 OPN4 ERMN GABRG1 DGKG FBXO21 GIMD1 NR2E1 FMO2 GMNC NT5DC3 CCDC60 PRKCH STRA8 GRIN2B ADGRV1 MAP7D2 TTLL9 GYS2 TMEM232 NEURL1 MASP1 ADCYAP1R1 FSIP1 PROSER2 KLK6 SLC41A3 UCP3 IYD PSMD11 MARVELD2 TRIM42 CHRNB2 LRRC2 LTF SH2D3A SLC26A8 GZMM CRISP3 CYP1A1 PPARA KCNH7 AASS HEPH GABRG3 ANKS1B ARRDC3 HYAL2 RPL3L HES1 LYSMD2 SCN1A LNX1 ABCD2 KLF9 RIPOR3 CSMD1 WFDC1 NELL1 TFAP2C POLQ IL1RAPL1 ASB2 HKDC1 GREB1L THSD7B SEMA3G SESN1 DVL1 CTXN3 PTGDR RAI2 DKK2 ASB14 FAM135B HOXA13 LPIN1 PPP1R3B SLC5A12 TRIM58 DSG4 HYAL4 TEKT1 HS3ST3B1 MPP3 GRB10 NTRK3 TULP1 SHMT1 SLC25A36 ADRA2C RIMKLB PDZRN4 PLEKHF1 MYL3 STC2 PROP1 DAPK2 KCNA4 AK1 CADM2 ACSL1 FKBP5 GPR157 KLF11 GABARAPL1 SMAD3 BMP10 GATA3 TIMP3 DLK1 PPP1R3G TMC5 GABRA1 VAPA ZC3H12C RPGRIP1 NEGR1 SIX6 DNAH14 SLC25A4 ZBTB18 PCMTD2 HHATL BEND5 FBXO16 GRM5 GABRR1 GPX3 CDKL4 SPSB3 S1PR1 VEGFC KSR2 DYRK4 ZNF286A TRPC5 TCF15 TINAGL1 ARRDC2 PPP1R14A DSG1 F8 NLRP5 SLC7A8 ADAM22 KLHL38 CLSPN GNMT ALPL MTR COL22A1 DCC ATG14 MCTP2 RNF34 PPM1L DDIT4 SLC26A4 GANC IL12RB2 CARD10 MCRIP2 GABRA4 ATP2C2 ATP13A5 BCL2L1 PER1 ANKRD31 LIMK1
Column: JCSM-17-e70337-s010.xlsx-miRNA-mRNA_Pairs-BMDvsDMD_miDown_mUp; JCSM-17-e70337-s010.xlsx-miRNA-mRNA_Pairs-Unnamed_40

Genes (246): TIE1 FAM43A IRS2 PVALB ATL2 GPIHBP1 KLF11 FMO2 CARD10 PPP1R16B FZD9 LPIN1 UBE2QL1 SLC25A34 HOXA13 PHKB NRG4 PPP1R3A WNT5A VIT PPP1R14C ADCY5 TRPV3 ASB15 KY ASB16 DCUN1D2 CA10 ASB9 HPGD SUSD2 ACSL6 SYT9 RHOBTB1 CDKL1 PLEKHD1 CES3 DLK1 GRIA4 GGT5 SLC16A10 ATP7B SOX7 SCN1B PHACTR2 SLC41A3 SRCIN1 DCLK3 CELSR2 EMP2 PLCB4 EN2 PTH1R CDC42EP1 SLITRK5 ADCY2 AASS USP2 VSX1 AK1 SFXN5 FAM222A ACSM5 BTC F8 SLC60A2 GPAM RIPOR3 DRD2 ACSL1 SLC3A2 METTL24 MAP4K2 ADIPOR2 AGTR1 CHP2 MMD SHE CNTFR CLDN5 SGIP1 CYYR1 SMTNL2 GPC3 BCL6B ANKRD34A ADGRF5 DNAH11 CA4 ACACB TMEM82 MYCT1 SPSB3 LDHD NPR1 MGLL YBX2 TMEM184A ANKRD13B FAM124B GPR157 GPX3 TCF15 CAT SLC25A20 ST8SIA5 GATA2 SEMA5A CFAP206 ASB2 PHKA1 TIMP4 TMEM266 DKK2 MLXIP RORA ALS2CL SYT12 LIMK1 MLYCD ASB14 PTGDR CCDC81 LINGO1 MYOC TBX3 SYNPO NOX5 LRRC2 BOLL PAIP2B EPHA5 COLGALT2 SLC7A5 GABRG1 PLEKHF1 SH3RF2 ASB4 TIMP3 EGFLAM TMEM204 NOTCH4 PPP1R3G RNF157 RETSAT RBPMS2 OCLN CCM2L ARHGEF15 PPP2R2C DAPK2 GREB1L KLHL38 PTER JPH1 RIMKLB KANK3 RIPOR2 FHL3 ING2 NOS3 EMILIN3 TUBA8 ASS1 MOB2 UBALD2 FOXO6 ATRNL1 RPL3L WFIKKN2 UCP3 PLLP RAPGEF4 PDE4C MLXIPL FLT1 RASIP1 FAIM2 NOS1 ADAM22 EPB41L4A CA14 TBC1D4 TLN2 EFNB2 ACE PPP1R3D BARX2 PGM2L1 SHMT1 ASIC1 PRIMA1 LPAR4 HOXB6 SSC4D CACNA2D4 CEACAM16 RNF144B PYGM AXIN2 GRID2IP HDAC11 PLPP7 ZBTB44 NMNAT3 GANC STAC FAM180A KLF15 SPOCK2 KBTBD13 SLC6A4 SLC29A2 EPAS1 ROS1 MYL3 HSPA12B MANEAL HOMER3 TRNP1 S1PR1 RBM38 TEKT1 FAM163A SLC16A3 FDFT1 KLHL33 ADRA2C SOX13 FRAT2 TMEM201 ATP1B2 LNX1 ZBTB16 AFDN NTM BAIAP2L2 FBXO40 MARVELD2 GULP1 CLEC3B MYLK2 AMIGO1 SYNGR1 PFKFB1 SLC27A5
Column: JCSM-17-e70337-s010.xlsx-miRNA-mRNA_Pairs-Unnamed_44; JCSM-17-e70337-s010.xlsx-miRNA-mRNA_Pairs-Unnamed_48

Genes (80): TRAP1 RASSF2 CD4 CLCN5 RCOR2 NES S1PR3 LSMEM2 NEU3 FUT1 GRIP2 RTN4RL1 DNASE1 RIPOR2 KDR IL2RA SERPINE2 BCL9L MYOD1 PPP1R3D ATP1B4 TUB IL33 PIK3C2B PRCP TMEM82 CNNM4 MAMSTR SYTL2 SLC7A2 DRC3 HOXD3 VGLL2 TNFRSF19 SOX8 CYSLTR1 LBH PXYLP1 PTPN6 ATP2B4 FGFR4 IGF2R KIF21B STX1A RGS14 MTHFR RBP7 GRAMD4 DACH1 EPHB3 CA4 FSCN1 FAM222A MYOG SLC5A3 B3GNT8 SOX4 ADAMTS16 MYH7B COXFA4L2 MPEG1 WNT9A NECTIN1 NWD1 TNFRSF11B PEG10 PPP1R16B PPP2R2C APLN CYSLTR2 SLC1A4 GIMAP4 VASH1 SLC4A3 CCND2 MMP15 KBTBD13 ST8SIA4 HIC1 RASSF4
Column: JCSM-17-e70337-s010.xlsx-miRNA-mRNA_Pairs-Upregauled_miRNAs_in_BMD_vs_DMD_and_WT; JCSM-17-e70337-s010.xlsx-miRNA-mRNA_Pairs-Unnamed_55

Paper: PMC13551010 (part 2 of 2)
